Gene lists read by software from the paper's tables and supplementary files (Rummagene). Names were converted to human gene symbols, whatever the organism studied; row order is not kept.

Genes (7): CA2 F9 GSN HPX ITIH4 PF4V1 PPBP
Column: main.nxml--Unnamed_0
Caption: **Table 2**  Differentially expressed proteins present signatures of each infectionDengueC3, C8ACA2F9FGA, FGB, FGGGSNHPXITIH4PF4V1PPBPSERPINF1 (PEDF)

Paper: PMC8042398
